Paper: PMC10564430
Source: Rummagene, which extracts columns of genes from supplementary tables. Genes are given as human symbols even where the study used another organism, and not in the table's order.

Column: aging-15-204940-s001.docx-0-Supplementary_Table_1_All_the_differently_expressed_genes_DEGs_between_the_ar-turmerone_treatment_group_and_the_DMSO_treatment_group_are_shown
Caption: treated with ar-turmerone, based on a |LogFold-Change| ≥2 and an adjusted P < 0.05 (**Supplementary Table 1**)
Genes (223): ABCA1 ACSM3 ACTL8 ADAP2 ADGRE2 AKR7A3 ANKFN1 ANKRD24 AOC2 AOC3 APLN APOLD1 ARPIN-AP3S2 ARRDC4 ART5 ASIC3 ATXN1 BHLHA15 BNC2 BSPRY C1QTNF2 CA12 CA9 CACNA2D1 CALB2 CCDC116 CCDC17 CCDC74B CCN2 CDH15 CDRT4 CENPS-CORT CFAP53 CFAP70 CFAP96 CKMT1B CLN6 CNTN4 COL5A2 COL6A3 COL7A1 CTSB CTSF CTSH CTSK CTSO CTSS CTSV CXCR6 CYP4F3 DCHS1 DCST1 DDN DERL3 DIXDC1 DNAAF3 DOC2A EFR3B EGR2 ESM1 FAM110D FAM187A FAM217B FAM3B FAM81A FCGBP FGD3 FGF1 FHAD1 FLG FNDC11 FRY GAL GAP43 GCNT4 H2AC6 H2BC15 H2BC4 H2BC5 H2BC8 H4C8 HAPLN3 HAS2 HBE1 HELLS HGF HKDC1 HPDL HSD3B7 IFITM1 IGIP IL11RA IL17RE INHBE IPO4 ISYNA1 KCND1 KCNH3 KCNH6 KIF1A KLF2 KRTAP2-3 LARGE2 LCE1E LCE1F LCN10 LCN15 LGALS3BP LIG1 LIPH LMCD1 LRRC45 LRRN4 LSP1 MAP1LC3C MCM2 MCM3 MCM5 MCM7 MFAP2 MRPS2 MSN MX2 MYB MYOM1 NAT16 NDUFC2-KCTD14 NECTIN4 NES NKAIN1 NLGN3 NR4A3 NRM NT5E NTN3 NTNG2 OAS1 OAS2 OVGP1 PAICS PALM3 PARD3B PCLO PDZRN3 PIP5K1B PLCB2 PMF1-BGLAP POLD1 POLE2 POU5F1B PRODH PTGS2 QRICH2 RAB19 RAB30 RAD54L RAD9B RASGRP2 RCN3 REL RGS4 RHOB SAMD11 SARDH SDCBP2 SEC31B SELPLG SEMA3B SEMA3C SEMA3D SERPINI1 SESN3 SH3TC2 SIPA1L2 SLC19A1 SLC25A10 SLC2A4 SLC38A5 SLC9A3 SMIM14 SNX22 SPATA12 STARD8 SUGCT SYN1 SYTL1 TAFA3 TBX6 TENT5B TFR2 TIGD1 TJP3 TLR3 TMEM121 TMEM217 TMEM269 TMEM37 TNFRSF8 TNFSF15 TNXB TP53INP1 TRIM74 TRPC1 TTN TUBA3D TUBB2B UCP2 UNC13D UPK3BL1 USH1G WDR4 XYLT1 YJEFN3 YPEL2 ZBTB12 ZCWPW2 ZNF425 ZNF467 ZNF540 ZNF664 ZNF672 ZNF778 ZSWIM5
